Paper: PMC11602949
Gene lists read by software from the paper's tables and supplementary files (Rummagene). Names were converted to human gene symbols, whatever the organism studied; row order is not kept.

Column: BCP-90-3146.nxml-TABLE_2-Target
Genes (14): UGT2B7, CYP2C19, CYP1A2, CYP3A4, CYP2C9, UGT2B4, CES1, CES2, CYP2E1, UGT1A1, CYP2C8, CYP2B6, CYP2D6, UGT1A6

Column: BCP-90-3146.nxml-TABLE_3-Type
Genes (18): GLP1R, CES1, CYP2D6, CYP3A4, KHK, CYP2C19, AOC3, CYP2C8, UGT2B7, CES2, CYP2C9, UGT1A1, FASN, HSD17B13, UGT1A6, DGAT2, CYP1A2, CYP2E1
